Paper: PMC11704227
Source: Rummagene, which extracts columns of genes from supplementary tables. Genes are given as human symbols even where the study used another organism, and not in the table's order.

Column: 41698_2024_793_MOESM3_ESM.xlsx-Sheet1-Target-seq_Gene_set
Genes (124): BRCA2, MLH1, FGFR1, SMARCA4, MSH2, HNF1A, CD274, JAK1, MPL, DCC, HGF, PIK3CA, MET, MAP2K1, KDR, NF2, BRAF, CSF1R, PTCH1, NRG1, PIK3CG, JAK2, FLT3, PTEN, RB1, EPHA7, TSC1, MAP3K1, MAP2K2, BRCA1, NOTCH1, NPM1, CTNNB1, FGFR2, SOX2, CFTR, NTRK3, AKT3, RAC2, SMARCB1, ROS1, GNAS, FBXW7, MAP2K4, SH2B3, FGFR4, SPOP, MCL1, PDGFRB, TP53, KRAS, TARDBP, MC1R, RAF1, RET, NT5C2, NFE2L2, MYC, SMAD4, MERTK, IDH2, SMO, ERBB4, AKT1, RAC1, CDKN2A, MAP3K4, BCL2L11, ALK, GRM3, ATM, ERBB2, KMT2D, JAK3, CDH1, KMT2C, CTNNA3, CCND1, CUL3, FOXP1, PMS2, IGF1R, ABL1, SLIT2, CREBBP, PTPN11, PDGFRA, APC, MSH6, TRAF7, GNAQ, CDK4, AXL, PIK3R1, HRAS, MTOR, NRAS, SRC, B2M, STK11, MDM2, MYCN, ERBB3, DDR2, ROCK2, IDH1, VHL, NF1, PIK3C2B, KLF4, NOTCH3, NTRK1, TSC2, NDRG1, NOTCH2, KEAP1, EPHA2, FGFR3, MITF, GNA11, FOXA1, NTRK2, EGFR, KIT
